Paper: PMC6649673
Source: Rummagene, which extracts columns of genes from supplementary tables. Genes are given as human symbols even where the study used another organism, and not in the table's order.

Column: NIHMS1525651-supplement-Sup_Table_3.xlsx-Sheet1-Unnamed_2; NIHMS1525651-supplement-Sup_Table_3.xlsx-Sheet1-Unnamed_36
Caption: regulate the translocation of mTORC1 while most genes regulate mTORC1 activity after lysosome translocation (**Supplementary Fig. Table 3**)
Genes (2056): ARHGAP26, HCFC1, TFDP1, SEC62, TP53, CNOT2, FLYWCH1, PYGO2, MPRIP, SKA3, FOXK2, BCL7C, AKAP1, USP4, ZNF740, GYS1, FYRD1, SH3BP4, SRRM2, CUX1, GTPBP4, MTF2, ZC3HC1, ILRUN, NUF2, NTHL1, LARP7, GLCCI1, PARP2, PDZD8, DPYSL2, R3HDM1, ATR, IGF2R, EIF4ENIF1, NEMF, TRIOBP, UBAP2L, SKP1, PPM1H, TSTD2, TSFM, LIN54, AGPS, BUD23, CWC22, PPRC1, RAB11FIP5, SORBS3, DPF2, IRS2, WAPL, PHF2, LMO7, ABCF1, RAB12, RNF123, NCOR1, EPB41, SRRT, LPGAT1, REEP4, CAMSAP3, EIF3H, HJURP, PRKAR1A, NIBAN1, VGLL4, CLCC1, SIX4, AKAP11, ATRIP, RIC8A, HMOX1, ARHGAP21, LMNB2, PANK2, CTDP1, CEP250, TLK2, FAM133A, NPDC1, NUP133, DBNL, TOPORS, NUP35, SEC61B, EIF4H, INTS1, RAPGEF6, BASP1, ICE1, TJP2, H1-5, SMARCC2, DOT1L, BTAF1, TBC1D5, LARP4, SLC7A5, SIRT1, CTNNA1, LBR, PRPF38A, CBL, PRR12, PRRC2B, DAB2IP, ADGRG2, NCAPH, KDM3B, DSN1, SRSF11, CHAF1B, CLK4, PAK4, TCF12, USP39, ANTXR1, PPP1R14B, RRBP1, YBX1, IRF2BP2, EPS15, KMT2A, KIFC3, KPNA2, MICALL1, ASAP2, GPATCH8, STK10, GCFC2, RER1, DIAPH3, FAM227B, SRFBP1, PHLDB1, G3BP1, ATG2B, BACC1, MRGBP, LARP4B, PSMA3, EHF, UTP18, NHSL3, TBC1D10B, SRSF9, FOXM1, ZKSCAN1, GTF2F1, HNRNPA3, RIC8B, SDAD1, OR1J2, GPS1, SKIC2, RPS3, RICTOR, CXADR, MACF1, CSTF3, EIF4EBP1, DENND6B, ITSN2, RBM5, DNAJB2, PRDM16, KCTD1, KIDINS220, NDRG1, CLASRP, KANK1, RTN4, CDCA8, PRKRA, SNAPC4, PHC3, H1-10, PPHLN1, PRPF31, TOMM20, BUD13, LRP6, ANP32A, PLCL2, RAP1GAP2, WDR77, CTTN, HOXC10, KCNA4, PCDH1, RPUSD2, SLU7, CMIP, FRYL, USP6NL, DDX23, MCM3, LRRC41, KLF4, SERBP1, PBK, KANK2, TCF3, HSP90B1, F11R, ARFGEF3, RPL22L1, AKAP10, MFF, KANSL3, CDKL5, MICAL3, STX4, RTF1, MPHOSPH10, CSNK1A1, HLCS, CDC42EP2, ANKHD1, IFIH1, MED12, SP110, CDK18, CDCA5, IFRD2, NPTN, IFIT3, MAP2K2, RBBP8, INO80B, CMC2, SHMT2, ANXA9, EYA4, SETD1B, WBP4, CREBBP, ZNF106, MAK16, MED1, TRAM1, CCNE2, SCFD1, TLK1, FAM168B, SLC3A2, DEAF1, NFATC2IP, FOSL2, NDUFA12, CSDC2, TEAD3, RRP36, CIT, DDX10, NASP, RECQL4, MB, MAP7, XPO4, SUB1, FAM120A, MYCBP2, ERG, SLC35F6, NFATC2, TSR3, SHTN1, DNAJA1, SPECC1, PELP1, ING5, ARHGEF18, VCPIP1, SSBP3, ARHGEF11, TMEM184B, NCKAP5L, MXRA7, ACER1, TSR1, PRPF40A, PLS3, GSE1, TAB2, ZNF638, KDM1A, SAP130, OSBPL3, ERMP1, BAIAP2L1, CPSF6, ARGLU1, XRCC1, SH3RF1, BAG2, BET1L, SPTY2D1, RCOR1, MYPN, ZC3H8, TRIM3, SRSF2, DENND2B, ADD1, CCDC6, CDK1, TMCC1, CERS2, L3MBTL2, MTA2, HSF1, PPP1R18, HEATR6, PEX16, MTCL1, ATAD2, FYCO1, STMN1, SCAMP2, MOSPD2, CLIP1, DENND5B, DLG5, SMG6, MAK, SNRNP200, TBC1D9B, USP24, EIF2B4, TRMT13, TAF12, BRD3, DNPH1, DFFA, FOXC2, USP14, CTPS2, UNC45A, EIF4B, SOS1, RELCH, NF1, PGRMC2, PPAN, NUP88, NUP42, SUDS3, EIF3B, SEC22B, ZC3H3, RAB3IL1, PDLIM2, LSR, ARK2N, PLD5, ELAVL1, GJB2, BOD1L1, TFAP2A, LRRFIP2, PIK3C2A, PSMG1, ZNF622, KNSTRN, ZC3H18, ATP13A3, ERCC6, MYSM1, DOCK7, CDC42BPB, MTMR2, DLGAP4, PWWP2A, KIF11, ZEB1, TOP2A, SGTA, IGF2BP2, TLR1, PALM2AKAP2, CHLSN, NBEAL2, HMGN3, CCPG1, HNRNPA1, BAZ2A, NFIC, SND1, MISP, DNTTIP2, MPDZ, MTRR, COPRS, NUP155, PSRC1, IFNGR1, RBM10, BCL2L11, CAD, PAPOLA, PARG, SLC16A1, YBX3, TRIM17, TWF1, SCRIB, DAG1, FGA, SLC4A1AP, NUP153, CENPV, DUT, H2AX, FLNA, INPP5F, TTN, RFX7, LYRM4, AKAP17A, BCL10, SART1, HIVEP1, NOL12, NFRKB, PAXX, KEAP1, MTCL2, CD2BP2, CARHSP1, CDCA7L, ZNF639, ACE2, INF2, ZBTB21, SURF2, SERF1A, NONO, BCORL1, FOXL2, DDX20, TAF7, UIMC1, EFHD2, RAD54L2, ZNF561, LIMA1, CCNH, TANC2, ZZEF1, PEX19, TMX2, TOMM70, NFKB2, USP42, PRCC, TRIM24, INO80, PCNT, WDR44, SYAP1, HLTF, ARHGEF12, PDAP1, EPRS1, DDX54, ZSWIM8, ZFP91, VPS4A, RRP9, CCDC88A, FTSJ3, PCBP2, ARHGEF17, USP1, NUP98, PNKP, SLC23A2, FER1L6, UCKL1, MON2, CTNND1, PRKCD, GON4L, SSR1, EIF2B5, TCP11L1, USP15, MAVS, ASPM, AHCTF1, KANSL2, MTMR12, UTP20, STK26, SNX2, NUCLEOLIN, SNRNP70, WDR62, HDGF, KPNA7, PSIP1, CRKL, SLC4A2, MAGED2, SLC39A7, BLTP2, S100PBP, PEG10, FANCD2, EEF2, CEBPD, NUP93, PUM2, YEATS2, ANKLE2, STAT1, RYBP, ZFYVE19, CHAMP1, BRCA1, DYNC1LI1, SF3B2, RRP1B, CDYL, ARFGAP1, TMF1, ZYX, NSD2, KLK14, KHDRBS1, ZFP14, NAV2, NAP1L4, RNF25, AAAS, BAIAP2, RAD18, THOC1, BRAF, NPM1, SEMA4B, TTC7A, DMAP1, SH3PXD2B, RHOT2, PAK2, SFSWAP, PCGF6, RNF220, RBM12B, DNMT1, RASAL2, OSTF1, CBX4, PHF8, WASHC2C, CAMSAP2, USP20, ARID4A, CLEC16A, SLC4A7, PPP2R5D, MGA, OSTM1, EPB41L1, ATP11C, EEF1G, HNRNPC, SAMD1, SAFB, GTSE1, BCOR, PGRMC1, CCNYL1, LEMD2, CDK16, TFE3, TCOF1, CCDC120, ADRM1, PHACTR2, TPPP, ZNF148, SH3KBP1, CRTC3, PKP3, MDN1, TRA2A, CETN2, EGFR, PKMYT1, DEPDC1, CPS1, MAP1A, PIEZO1, MYBL2, ELF4, SORBS2, SRSF6, ECT2, SUPT5H, DLG1, CMTR1, TMEM245, PHF20, ZNF691, PKM, LTV1, GOLGA4, PEA15, ADNP, THOC2, PHLDA2, CBX5, RPS14, EHBP1L1, CEBPZ, PML, PIMREG, HECTD1, NUFIP1, NEDD1, VIRMA, KIF18B, H1-2, CIRSR, RTN3, BLTP3A, ADAR, EML4, MEF2D, SPNS1, WEE1, ACSS2, CCDC117, PYCR2, DDX51, FTH1, CHML, COL3A1, ARPC5L, OPTN, VAMP4, WASF1, MYO1C, PCNP, PXN, SF3B3, NAV1, SSX2IP, WDR43, MID1, BABAM1, SMARCAD1, ARID5B, LMNA, RIF1, HMG20A, ABRAXAS1, SLC19A1, FAM117B, ZCCHC2, FAM76B, CHD8, PHACTR4, APPL1, TRIO, NR2C2, ROR2, AXIN1, PPP4R3A, POU2F1, RPS6KA3, MIER1, ASPH, QSER1, MARCKSL1, TNRC6B, TOR1AIP2, ANKZF1, NIFK, ABCA1, TJAP1, RAI14, APC, MORC2, CSNK1E, TNFRSF21, CENPU, POLR1G, ABL2, PCF11, ASXL2, TOMM34, POGZ, BCL6, DCAF6, JADE1, LRCH4, OTUD4, HNRNPH1, CHCHD3, KDM2B, ZC3HAV1, TXNL4B, NOM1, CHEK1, KIF13A, PDCD4, SP3, BARD1, CKAP4, SOWAHC, BRIP1, SAR1A, DCP1A, UFL1, CCAR1, HSP90AA1, PRPF38B, BAZ1B, CCM2, SPHK2, EBNA1BP2, GRID2IP, MTFR1, DEK, GBP4, PHF10, ADIPOQ, SLC38A1, RGS13, CDT1, CLASP2, RANBP2, BZW1, SFPQ, LSM12, USP9X, VPS51, CAP2, CIAPIN1, SLC12A2, CHD3, POLDIP3, PPP4R2, UBN2, FANCE, AMMECR1L, PPFIBP1, BCKDHA, TRIM47, RAPH1, AMOTL1, PRRC2A, DYNC1LI2, ABCA12, UTRN, BCLAF1, PTDSS1, SDE2, PITPNM3, ZC3H13, EBAG9, PROM2, PHRF1, HNRNPA2B1, LATS2, PROSER1, CCDC25, CSDE1, YEATS4, CTIF, NPAT, NUMA1, TAGLN2, PABPN1, EVI5, COIL, TMEM214, VASP, VPS50, SRSF8, RPRD2, YWHAZ, RASSF8, BRMS1, VDAC1, GAD2, NOP2, CCNL2, DDX3X, RBM14, PABIR1, AATF, SF3A3, EIF2S2, PGM2L1, INCENP, FHAD1, DENND5A, SLBP, DCAF1, MED26, DROSHA, WWC1, ATP2A2, PHF14, EPS15L1, STK3, MCMBP, C19orf33, MUS81, ACTL6A, NHERF1, USP10, TP53BP1, RBMS1, PGBD3, KANSL1, SIPA1L1, CSRP1, DSP, HIRA, KCNT1, NCK1, MYBBP1A, TROAP, WWP2, FOXO3, YTHDF2, ARAP1, PTPN12, IGF2BP3, SNUPN, GTF3C2, AFAP1, STOML2, MLLT1, ORC2, COPA, ATG9A, DNAJC17, AGFG1, CDC23, GTF3C1, TPR, SAAL1, RAD9A, TCF20, SNX17, SCHIP1, FNBP1L, SMCR8, BUB1B, MRTFB, RBMX, EPB41L2, BIRC6, SEC23IP, PDS5B, PPIP5K2, ELAC2, ATF7IP, ITPRID2, RPL23A, DDX1, TIPIN, SNRK, WDR46, NSUN2, MYO18A, NAF1, WDR11, PACS1, ELOA, POP1, KIF1C, CHERP, SMG9, RPS6, PPP1R7, RPS2, MYO1E, EMD, IWS1, FAM133B, WIZ, ARHGEF2, SETD2, UBTF, WDR26, SYNRG, RPTOR, BRWD1, CENPF, GAS2L1, NEK3, MFAP1, PSMD2, ZFAND5, BPTF, KLC4, ACLY, RB1, RNF113A, PRRC2C, UTP14A, ANKRD11, TRRAP, TBCD, PRKAB1, GATAD2A, CCNK, LYSMD1, SMC3, CLASP1, HABP4, CC2D1A, NECAP2, AP3D1, UBAC1, RPS6KA4, CYREN, MAP7D1, RASA3, STAM, KDM2A, HMGXB4, PLEKHG3, ESYT2, TICRR, OTUD5, SLC35B2, BAZ1A, RBM15, WWC3, SPINDOC, ETV6, TSEN54, KIF1B, OXSR1, MICAL2, AKAP6, KCNK12, SRSF1, ZNF768, CBX1, BICD2, AKAP8, KRI1, RPIA, ZNF609, THRAP3, EAF1, TFPT, TAF2, C9orf40, USP36, TRIP12, ERCC5, XRN2, IGLON5, VDAC2, SCML2, HNRNPAB, BRD2, EID3, COPB2, FXR2, PROSER2, ANKRD26, DNAJC1, HTATSF1, ARHGAP1, NUP214, TSNAX, MRE11, LLGL2, POLRMT, SRP72, ITPR3, SLIRP, ATRX, LEO1, VIM, DIP2B, PAK1IP1, SIN3A, IRF2BPL, KTN1, TGOLN2, FOXP4, VPS4B, ARHGEF5, GPN1, ACACB, PLIN3, POLR2M, LUC7L2, NUP107, NOB1, RPL36A, KCNK9, TOP1, MMACHC, DDX5, LUC7L3, MKI67, PXDN, CBX8, PNN, TEX264, TRERF1, CPSF3, ZMYM4, MYC, FREM2, CHAF1A, BYSL, ITPR1, SH3PXD2A, NUFIP2, C6orf15, SCNM1, MAPK1IP1L, MELK, USP11, BRAT1, DKC1, TMX1, UBE2J1, FNBP4, CASKIN2, GPRC5A, NMI, RPL31, FMNL1, KCNH8, KPNA6, RCC1, WRNIP1, KMT2C, SSB, MARK2, AKTIP, RNF169, MAD1L1, KIAA0930, ANP32B, DAXX, WBP11, CEP170, CDK12, AHNAK, GMPS, BAG4, ROBO1, CEP131, SLC35C1, HUWE1, PARP1, ACAP2, MTSS2, LARP1, EIF4G1, SCAF4, SUPT16H, FYN, SVEP1, ZC3H14, EIF2AK4, TANC1, FLCN, MPHOSPH8, RAB34, HMGA1, SYNPO, YTHDC1, MAP3K20, AGAP3, NUMB, SNIP1, BET1, AAK1, FKBP15, DOCK5, INTS13, PIAS1, DDX46, STK32C, COG1, DHRSX, TRIM56, ECEL1, CDC42EP4, JMJD1C, LDLRAP1, SNAPIN, SON, EZH2, MAP4K4, GTPBP1, PALM, MINK1, TP53BP2, PGM1, LENG8, MRTFA, GRAMD1B, GPALPP1, MTMR10, PPFIA1, DMWD, RPS27, UBE2O, EIF3J, RALY, SLC25A29, PRP4K, NT5C, MCM2, IQGAP2, USP16, HSPH1, RBM15B, NOP56, PBRM1, BOLA1, PTGES3, RFC1, SUZ12, RRM1, RBM7, GORASP2, PPP1R13L, PHIP, HACD3, LDB1, KAT7, SREK1IP1, PRORP, LIN52, CCNL1, NUP188, ZBTB7A, PKN1, HNRNPU, TMEM186, TOM1, DAP, H1-4, LRRC47, TP53RK, CHD4, STAT5A, TADA3, RBBP6, NCOR2, SCAMP3, ERC1, ARHGAP35, UVSSA, MAPT, NAA38, NOP58, ADAM9, SLK, MSL2, BOP1, BRIX1, GIGYF2, TRUB2, REEP3, CHD7, SPEN, TADA2A, USP35, RPS6KA1, NACA, KLC1, DDI2, SET, LIG1, KIAA1671, NHEJ1, SF1, ORC1, CAP1, TBC1D10A, TMEM109, U2AF2, DNAJC2, CPSF7, OTUD7B, PEAK1, RBSN, PLEKHA2, NEFH, MYH9, PIWIL2, EVL, DPM1, ACBD5, ADAM17, LUZP1, IRF2BP1, CUL3, BCLAF3, ANKRD17, ANO2, ATN1, DNAJC6, ANKIB1, CIC, TBC1D23, TGFBRAP1, RAMAC, SUV39H1, SEC16A, NEURL4, PNPLA6, WIPF2, MDC1, SMARCA4, BARX1, METTL3, PPP1R12A, HDLBP, RBM12, JPT1, DDX21, SPAST, NCKIPSD, TPX2, KNL1, GTF3C3, TUT4, CDK7, CDK9, ZNF652, KDM1B, LIG3, ATAD5, RBM25, PAGE1, NAA60, BNIP2, RAB8A, PATJ, DCAF8, SMC6, SNW1, NCOA5, WDR70, WASHC4, HDAC1, RIN1, PDE3B, CRTAM, SEC63, INTS15, IGF2BP1, SMARCA5, NOL8, MACROH2A1, USP32, STAMBPL1, ARFGAP2, RBMS2, SH2D4A, CCDC9, FGD1, NES, SRSF10, NDE1, MUC4, GAPVD1, FNDC3B, TNRC18, POLR1F, CD2AP, KRR1, MBP, DDX50, PURB, CPEB4, SRRM1, STIM1, CDS2, GTF2IRD1, ZNF766, LIN9, EI24, ARID1A, GRB10, ORC6, SIPA1, MTFR1L, TAF6, INTS3, TRIP10, PDCD5, CDC42EP1, USP7, WRAP53, STUB1, SPAG9, NOPCHAP1, PASD1, SLC39A10, SCAF11, RTTN, MPZL1, ZMYND8, LRRFIP1, CCDC137, WDR75, NCOA3, ANAPC1, FHOD1, RMI1, WIPI2, MYH10, BCL9, PCM1, ZRANB2, GOLIM4, GPKOW, MIA2, CACTIN, BCL9L, DENR, CDCA3, ARHGEF7, CCNT2, LRWD1, MAP3K2, TTC28, UBR5, TLN1, PEBP1, DHX29, CARMIL1, ARID4B, ABI2, SMARCC1, TDRD3, PARD3, GATAD2B, RAVER1, TXLNA, ERF, RABEP1, SVIL, GATA2, TERF2, PHF6, BRD4, BMI1, CBX3, RANBP3, API5, USP8, XPR1, NFIA, ZNF600, RPL12, SMAD2, NGEF, CLN6, CSNK1D, MYO9B, GIGYF1, ZNF140, TTF1, PTPN1, PSG9, STIP1, DDR2, CUL4B, BUB1, TLE3, PTMA, YRDC, FNBP1, FBXO28, SNTB2, NAB2, SHOC2, DENND1A, DAB2, RBMXL1, SACK1H, TRA2B, HNRNPD, POLA1, MEF2A, GDI2, ESF1, MTA3, NDRG2, AFDN, ABCC4, PKP2, REXO1, DDX17, PPIG, WDR4, UBXN7, MIGA2, MSH6, ARFGEF2, ACIN1, CAMSAP1, EEF2K, VEZT, ALDH16A1, HIRIP3, WDR74, RELB, RNPS1, CLK3, DNMBP, AP3B1, SPTBN1, NFIB, RRM2, LNPEP, USP47, SCAF1, SP100, CFL1, NRIP1, HERC1, PHLDB2, PER1, ZNRF2, XYLT1, FUBP1, MADD, NFIL3, ARHGAP5, MAPKAP1, KPNA3, PSMA5, EIF3G, FXR1, PRKCA, ATXN1L, NR3C1, EIF4E2, KIF4A, JUNB, POLR2A, CLNS1A, MAPK1, KLF13, NOLC1, CD44, TIMELESS, MBD3, SIPA1L2, PPM1J, SRSF5, PIP5K1A, EHD2, NCBP1, BCR, OGFR, VIPAS39, CCNB2, UBE2H, MAPRE1, SHC1, KIAA0586, HAUS6, EIF5, STK32A, NAA10, SYNJ1, ABLIM1, N4BP1, PDLIM5, UBL7, RBM33, RWDD3, MIDEAS, NRDC, SF3A1, OSBPL11, TPD52L2, KLC2, HNRNPUL2, DCP1B, DNAJC21, NKAP, WDCP, ZNF800, LPIN1, KHSRP, IFI16, TMEM201, UBXN4, SLAIN2, C1orf226, CRACD, HPS5, SRSF4, ARHGAP29, TASOR2, GNL1, ERBB2, TJP1, ULK1, TKT, POLE, GIT1, TMEM237, NUP50, CANX, DTX3L, PSMC3, CHD2, SSR3, FLNB, TMCO1, STX12, SLTM, TBC1D4, PKD1L1, SLC2A1, UBQLN4, BIN1, C1orf35, SNTB1, DONSON, ENSA, RBM27, PPP1R35, PDE4D, STT3B, FAM174C, CHD1, TPI1, SH3YL1, DNAJB4, FAM53C, ATP2B1, FASTKD4, ASXL1, PHF3, RALBP1, DDB2, SOX13, AKAP9, RPLP2, TMPO, TBC1D13, AKAP13, EPPK1, REST, SURF6, SSRP1, SKP2, SZRD1, TERF1, TGIF2, NDC1, EIF2A, WAC, GLYR1, DGCR8, TASOR, DTD1, PPP6R3, BLOC1S3, RBM39, FCHSD2, UBR4, DDA1, EAPP, OSBP, KMT2D, UBASH3B, HSPA4, ZNF318, CLINT1, PCYT1A, PLCG1, ABI1, UBAP1, HDGFL2, FANCI, MAP4, PTDSS2, CTTNBP2NL, C9orf78, SAP30BP, PAICS, NBN, NOC2L, HSPB1, ASH2L, NELFA, NOL4L, EYA3, CEP72, BRPF1, TOE1, BAG6, SAFB2, YLPM1, ZC3H4, CAVIN1, SAMHD1, RALGPS2, ELF1, WTAP, SMOX, AUP1, GAPDH, DIDO1, SH3GL1, DDX59, MARCKS, ZFR, CCNY, FOXK1, ATXN2, EIF3A, BRAP, DENND4C, USP34, SHROOM3, ESS2, TREX1, RCHY1, PAF1, EFTUD2, ERBIN, NCAPD2, RTKN, PDK2, STAU2, TRIM28, DDX24, LSM14A, UNG, EIF5B, TSPYL2, MARK3, KIF2C, PNISR, UBE4B, UPF2, PDHA1, RBM26, ABCC1, USP33, STK24, TNIP1, KRT18, ADGRV1, TOB1, FLII, TMEM209, SIK3, CTNNAL1, SLC20A1, TRAFD1, C1orf52, PLEC, WWC2, FIP1L1, NCBP3, MAP1S, SCAP, LMNB1, MATR3, SRSF7, PWP1, ITSN1, NCOA7, OSBPL8, BRD1, MECP2, SART3, BBX, ZRSR2, VPS16, FUNDC2, SNTA1, PUM1, DHX8, ARHGAP12, PDLIM1, CCDC116, TACC3, ZZZ3, SRCAP, CNOT12, TOM1L1, NUDC, ACTR10, TFIP11, ZCCHC8, CNOT3, YAP1, FARP1, EFR3A, ZC3H11A, CWC25, ELL2, ZFC3H1, RSL1D1, CDC20, RIPOR1, BCS1L, MTA1, TERF2IP, PRKD3, KIAA1143, SMC4, RPP38, LYSMD2, RAB11FIP1, RNF20, JPH1, WDR7, PLCB3, HMGN1, RREB1, CLSPN, RPL34, RPL21, TOP2B, PKN2, OCIAD1, NKTR, CTR9, UBA1, ARHGEF1, ENAH, INTS10, PDS5A, FAM193A, AKIRIN2, TNS3, EME1, CDKN2AIP, XRCC6, NUP210, MIOS, EEF1B2, UPF3B, EEF1D, RERE, CCDC43, EXOC1, RBM8A, DBN1, FCHO2, EIF4G2, BCAR3, CENPB, RRP15, SLCO4A1, LAMTOR1, JMY, KIF21A, POLA2, UHRF1, CDK13, NMD3, RRP12, GANC, STAC2, TEX2, FGFR4, KIFC1, REXO4, PATL1, DBR1, LEMD3, HP1BP3, FADD, PABIR2, LYAR, PRKAR2A, RSBN1, CENPA, CDC5L, RSRC2, GABPA, UTP11, CHTF18, CPD, AGAP1, DHX16, TRPM7, ZNF592, ILF3, GTF2I, PARN, LIMD1, TOR1AIP1, XPC, SAMD4B, PI4K2A, ELK3, HDAC7, SQSTM1, SDC2, TMX4, SF3B1, FERMT2, GBF1, ZNF280C, YOD1, DTL, PTK2, CNPY2, BIRC5, NUCKS1, PACSIN3, PIK3R3, UFD1, RMDN3, TSNAXIP1, NAV3, DOK1, YAF2, HDAC2, ERICH1, RAPGEF2, SEC31A, RAI1, HDAC4, C5, NANS, ATF7, TAF3, PUS1, PPP1CA, GPR32, SRPK1, PGM3, ERAL1, DEPTOR, NMT1, EPS8L2, MLLT6, DLGAP5, ZNF284, SMNDC1, MTBP, DMD, SBNO1, POM121C, THOC5, BAG3, PQBP1, ZDHHC5, NCAPD3, KPNB1, GMNN, RETREG2, TMC8, SMN1, TFAP4, PHAX, FAM219A, TACC2, ATP1A1, WDFY3, TMEM131, OGA, RBM6, MLF2, SPECC1L, ADD3, PRICKLE3, MAPRE2, MPLKIP, TAOK1, ICA1, NSRP1, ZMYM3, NIBAN2, ZFHX3, RSF1, CXorf38, SRGAP1, CUL4A, TTC21A, TMEM132A, RBMX2, NGDN, NUMBL, REPS1, KIAA1210, CTPS1, CASC3, KNOP1, SUMO1, ZMYM2, SCAF8, ARHGAP17, FZD6, MET, TMEM51, ZCCHC7, ANKRD54, MCM4, CDC6, NHSL1, IBTK, OBI1, EHBP1, SNRPF, EIF4G3, LACTB, DNM1L, NSMCE4A, AJUBA, EDC4, TOMM22, ZNHIT6, SGPP1, PFKP, ALKBH5, UBXN2B, PFKFB2, PFKFB3, SETD1A, KIF23, LCOR, CCDC86, SLC9A1, RBM17, LUC7L, CACNG3, HERC5, LIMCH1, RIOK2, PTPN2, DHX15, SERF2, AKT1S1, PPP2R1A, ATXN2L, SRPK2, GNL3L, AHNAK2, ATF2, CALD1, TCEA1, TRIM33, MCRIP2, AEBP2, PGK1, LRCH3, DENND4A, CCDC93, PPP1R10, ANLN, EIF4A3, FOXJ3, BCCIP, NCOA2, LASP1, NELFE, SLF2, WDHD1, SRSF3, CAVIN3, KCTD3, KIF15, ZBTB38, CCT2, PALLD, MEPCE, TELO2, ORM2, NSD1, MIEF1, C12orf43, ZNF687, USB1, TSLIG2, AFF4, GRIPAP1, APIP, HEATR5A, ACACA, LIFR, TRIM16, PPP2R5A, BRSK2, NIPBL, U2SURP, TTC33, RAD23B, RAB3GAP1, MAP7D3, MTDH, FSCN1, GOLM1, WNK1, NOP14, SYMPK, KIF18A, THUMPD1, TSC22D4, ATP6V1C1, BEGAIN, RPS8, ZFYVE16, RRAGC, HEXIM2, RPL13, TSC2, TTK, AMPD2, DSG2, SMARCA2, RECQL5, ATP7A, TRAF7, STRIP1, PRPF3, NEXN, CCAR2, MAST2, BCL3, NKX2-5, PFKL, CEP43, EP300, PSMD1, PAGR1, ILKAP, CAAP1, EDC3, PDIA6, EML3, EP400, TARS1, COBLL1, HNRNPK, L1CAM, EXOC7
